Paper: PMC4138319
Gene lists read by software from the paper's tables and supplementary files (Rummagene). Names were converted to human gene symbols, whatever the organism studied; row order is not kept.

Column: supp_042754.113_SuppMaterial.docx-6-TF
Caption: Supplemental Material
Genes (17): IRF6 EGR2 HMGA1 TCF3 MYBL2 E2F3 NR3C1 ERG ATF3 HLTF HES1 FLI1 ETS1 SMAD7 ZEB1 IRF1 IRF8

Column: supp_042754.113_SuppMaterial.docx-7-TF
Caption: Supplemental Material
Genes (16): NFIC HIF1A MAF SMAD2 SP3 ETV6 SMAD1 IRF8 SMAD7 NFIA AHR CHURC1 SMAD3 ARNT ZBTB7B TCF7L2

Column: supp_042754.113_SuppMaterial.docx-9-Predicted_Target
Caption: Supplemental Material
Genes (171): SFXN1 CPEB4 STK17B ADCY6 PTPRG SLC38A1 GOT2 IPO9 UNG MAF TFG PDAP1 RHOBTB2 MID1IP1 HMGB3 PIK3R2 ADAM12 EFEMP1 ALPL RPS6KA2 NTN4 HOOK1 TMTC3 PTPRM MMP14 YWHAZ SRGN RGL1 SPRY4 JAG2 DOK4 GPD1L TGFBR2 SMAD3 SLC1A1 PDIA6 CARM1 ABCC1 HMGB2 TCF7L2 PRKCB FAT4 TUBB MAP3K3 SP3 QKI EDN1 CD47 RASSF8 IGF1R FZD5 FYN TNS3 STK39 ETV6 WNT7B IRF1 CDH3 ZBTB35 TRAM1 DHCR24 NDST1 PODXL CABLES1 TACC1 SMAD7 EIF4E3 GAB1 AMOTL2 TNFRSF1B DAB2 NECTIN4 PIK3R1 PDE5A PRICKLE2 CDK4 HMGA1 ATP2A2 CBX7 SEMA5A VANGL1 STARD13 NEDD9 CDCA7L EDNRB UNC13B WIPF1 S1PR1 FRMD6 NASP MAPK6 RNF145 EMB RGS5 RAB8B ETS1 ADGRL2 SHROOM3 NECTIN1 ARNT SHROOM4 SESN1 TCF3 SMAD2 ANAPC7 ERG FERMT2 PDCD11 FZD4 IL6R SIAH2 E2F3 SPOCK2 CDCA8 JAG1 TNS1 CSF1 SYNPO2 SLC2A1 GAS7 NFIA GRHL2 SORBS3 TGFBR3 CDK6 SRPK1 LIFR COL12A1 HDGF MSR1 NCS1 PIK3AP1 ARHGEF3 PALM2AKAP2 CRY2 ZBTB7B KREMEN1 SLC7A1 SLC35A1 ITGB8 FLI1 ITGA11 SORT1 CLIC5 LIMCH1 MYBL2 IL6ST COL5A2 AHR MAGI3 APLN NR3C1 BCL2L11 DLC1 SH3BP5 ETV1 SLC7A11 PDZD2 HLTF SMAD1 IL1R1 RASSF2 TGFA GCLC ITGA6 ZEB1 TBL1X ELAPOR2 MTX2 EGR2 SLCO2B1
